Paper: PMC10262441
Source: Rummagene, which extracts columns of genes from supplementary tables. Genes are given as human symbols even where the study used another organism, and not in the table's order.

Column: 13148_2023_Article_1491.nxml--Gene
Caption: of forward and reverse primer from OligoPerfect designer (Thermo Fisher Scientific), detailed in Table **1**  Human primers for qRT-PCRH3F3AHuman cDNA reverseINSNGN3PDX1SOX9CK19AMY2AMAFAINS hnRNAEZH2EP300KAT2BRG1
Genes (11): KRT19, INS, AADAT, H3-3A, SOX9, EP300, PDX1, SMARCA4, AMY2A, MAFA, EZH2
